Paper: PMC8799326
Gene lists read by software from the paper's tables and supplementary files (Rummagene). Names were converted to human gene symbols, whatever the organism studied; row order is not kept.

Column: ECAM2022-3968494.nxml--Target_name
Caption: targets. The results of the first 20° values of key targets are shown in **Table 1**  Key targets of Yangxinshi interfere with DCM-CF PPI network, cardiac fibrosis PPI network, GO analysis, and KEGG pathway enrichment analysisTAB1FAK1HCKSTK24DDX5TYY1PAK1CDC37CSKERBB4NUCLSH3G3CRKLNCK2YES2AAAPDC6ILCP2DVL2STK4
Genes (14): CDC37, CRKL, CSK, DDX5, DVL2, ERBB4, HCK, LCP2, NCK2, PAK1, PTK2, STK24, STK4, TAB1
